Gene lists read by software from the paper's tables and supplementary files (Rummagene). Names were converted to human gene symbols, whatever the organism studied; row order is not kept.

Genes (13): ADCK1, ADPGK, CDKL1, CDKN1C, CHKA, CLK2, CSNK1G2, DOK1, IL2, IRAK2, PNCK, PRKCSH, VRK3
Column: oncotarget-03-1169.nxml--Gene_symbol
Caption: viability screens on SaOS-2 cells using an siRNA library targeting the human kinome (Figure **1**)  Primary screen hit listCDKN1CJIP1 (MAPK8IP1)CHKACSNK1G2IRAK2DOK1CLK2ADCK1ADP-GKCDKL1IL2CDC42BPA(a)HAK (ALPK2)PNCKVRK3PRKCSH

Genes (701): AAK1, ABL1, ABL2, ACVR1, ACVR1B, ACVR1C, ACVR2A, ACVR2B, ACVRL1, ADCK1, ADCK2, ADCK5, ADK, ADPGK, ADRA1A, ADRA1B, ADRB2, AGGF1, AGK, AK1, AK2, AK3, AK5, AK7, AKT1, AKT2, AKT3, ALDH18A1, ALK, ALPK2, ALPK3, AMHR2, ANKK1, ARAF, ATM, ATR, AURKA, AURKB, AURKC, AVPR1A, AVPR1B, AXL, AZU1, BCKDK, BCR, BLK, BMP2K, BMPR1A, BMPR1B, BMPR2, BMX, BRAF, BRD2, BRD3, BRD4, BRDT, BRSK2, BTK, BUB1, BUB1B, CALM1, CALM2, CALM3, CAMK1, CAMK1D, CAMK1G, CAMK2A, CAMK2B, CAMK2D, CAMK2G, CAMK4, CAMKK1, CAMKK2, CASK, CCL2, CCL4, CDADC1, CDC42BPA, CDC42BPB, CDC42BPG, CDC7, CDK11A, CDK11B, CDK12, CDK13, CDK14, CDK15, CDK16, CDK17, CDK18, CDK2, CDK20, CDK3, CDK4, CDK5, CDK5R1, CDK5R2, CDK6, CDK7, CDK8, CDK9, CDKL1, CDKL2, CDKL3, CDKL4, CDKL5, CDKN1A, CDKN1B, CDKN1C, CDKN2B, CDKN2C, CDKN2D, CDKN3, CERK, CERT1, CHEK1, CHEK2, CHKA, CHKB, CHRM1, CHUK, CILK1, CINP, CIT, CKB, CKM, CKMT1B, CKMT2, CKS1B, CKS2, CLK1, CLK2, CLK3, CLK4, CMPK1, CNKSR1, COASY, COMMD3, COQ8B, CPNE3, CRIM1, CRKL, CSF1R, CSK, CSNK1A1, CSNK1A1L, CSNK1D, CSNK1E, CSNK1G1, CSNK1G2, CSNK1G3, CSNK2A1, CSNK2A2, CSNK2B, DAPK1, DAPK2, DAPK3, DCK, DCLK1, DDR1, DDR2, DGKA, DGKB, DGKD, DGKE, DGKG, DGKH, DGKI, DGKQ, DGKZ, DGUOK, DLG1, DLG2, DLG3, DLG4, DMPK, DNAJC3, DOK1, DTYMK, DUSP1, DUSP10, DUSP2, DUSP21, DUSP4, DUSP5, DUSP6, DUSP7, DUSP8, DYRK1A, DYRK1B, DYRK2, DYRK3, DYRK4, EDN2, EEF2K, EFNA3, EFNA4, EFNB3, EGFR, EIF2AK1, EIF2AK2, EIF2AK3, EIF2AK4, ELP1, EPHA1, EPHA10, EPHA2, EPHA3, EPHA4, EPHA5, EPHA6, EPHA7, EPHA8, EPHB1, EPHB2, EPHB3, EPHB4, EPHB6, ERBB2, ERBB3, ERBB4, ERN1, ERN2, ETNK1, EXOSC10, FASTK, FASTKD4, FCSK, FER, FES, FGFR1, FGFR2, FGFR3, FGFR4, FGR, FLT1, FLT3, FLT4, FN3K, FN3KRP, FRK, FXN, FYB1, FYN, GAK, GALK1, GALK2, GAP43, GCK, GFRA2, GK, GK2, GNE, GOLGA5, GRK1, GRK2, GRK3, GRK4, GRK5, GRK6, GRK7, GSK3A, GSK3B, GTF2F1, GTF2H1, GUCY2C, GUCY2D, GUCY2F, GUK1, HASPIN, HCK, HIPK1, HIPK2, HIPK3, HIPK4, HK1, HK2, HK3, HMCN1, HMCN2, HSPB8, HUNK, IGF1R, IGF2R, IKBKB, IKBKE, IL2, ILK, ILKAP, INSR, INSRR, IP6K1, IP6K2, IP6K3, IPMK, IRAK1, IRAK2, IRAK3, IRAK4, IRS1, ITK, ITPK1, ITPKA, ITPKB, ITPKC, JAK1, JAK2, JAK3, KALRN, KDR, KHK, KIT, KSR1, KSR2, LAMTOR3, LATS1, LATS2, LCK, LIMK1, LIMK2, LMTK1, LMTK2, LMTK3, LRRK1, LRRK2, LTBP1, LTBP4, LTK, LYN, MAGI1, MAGI3, MAK, MAP10, MAP2K1, MAP2K2, MAP2K3, MAP2K4, MAP2K5, MAP2K6, MAP2K7, MAP3K1, MAP3K13, MAP3K14, MAP3K15, MAP3K2, MAP3K20, MAP3K3, MAP3K4, MAP3K5, MAP3K6, MAP3K7, MAP3K8, MAP3K9, MAP4K1, MAP4K2, MAP4K3, MAP4K4, MAP4K5, MAPK1, MAPK13, MAPK14, MAPK15, MAPK3, MAPK4, MAPK6, MAPK7, MAPK8, MAPK8IP2, MAPK8IP3, MAPK9, MAPKAPK2, MAPKAPK3, MAPKAPK5, MARK1, MARK2, MARK3, MARK4, MAST2, MAST3, MASTL, MATK, MELK, MERTK, MET, MINK1, MKNK1, MKNK2, MOS, MPP1, MPP2, MPP3, MST1R, MTOR, MUSK, MVD, MVK, MYLK, MYLK2, MYO3A, MYO3B, NAGK, NAGS, NEK1, NEK2, NEK3, NEK4, NEK5, NEK6, NEK7, NEK8, NEK9, NEO1, NLK, NME1, NME2, NME3, NME4, NME5, NME6, NME7, NPR1, NPR2, NRBP1, NRBP2, NRK, NRP1, NRP2, NTRK1, NTRK2, NTRK3, NUAK1, NUAK2, NUP62, OSR1, PACSIN1, PAK1, PAK2, PAK3, PAK4, PAK5, PAK6, PAN3, PANK1, PANK2, PANK3, PANK4, PAPSS1, PAPSS2, PASK, PBK, PCK1, PCK2, PDGFRA, PDGFRB, PDGFRL, PDIK1L, PDK1, PDK2, PDK3, PDK4, PDPK1, PDXK, PFKFB1, PFKFB2, PFKFB3, PFKFB4, PFKL, PFKM, PFKP, PGK1, PGK2, PHKA1, PHKA2, PHKB, PHKG1, PHKG2, PI4K2A, PI4K2B, PI4KA, PI4KB, PIK3C2A, PIK3C2B, PIK3C2G, PIK3C3, PIK3CA, PIK3CB, PIK3CD, PIK3CG, PIK3R1, PIK3R2, PIK3R3, PIK3R4, PIKFYVE, PIM1, PIM2, PIM3, PINK1, PIP4K2A, PIP4K2B, PIP4K2C, PIP5K1A, PIP5K1B, PIP5KL1, PKIA, PKIB, PKLR, PKM, PKMYT1, PKN1, PKN2, PKN3, PLK1, PLK2, PLK3, PLK4, PMVK, PNCK, PNKP, PPP2CA, PPP2CB, PPP4C, PRKAA1, PRKAA2, PRKACA, PRKACB, PRKACG, PRKAG1, PRKAG3, PRKAR1A, PRKAR2A, PRKAR2B, PRKCA, PRKCB, PRKCD, PRKCE, PRKCG, PRKCH, PRKCI, PRKCQ, PRKCSH, PRKCZ, PRKD1, PRKD2, PRKD3, PRKDC, PRKG1, PRKG2, PRKX, PRP4K, PRPS1, PRPS1L1, PRPS2, PRPSAP1, PRPSAP2, PSKH1, PSKH2, PTK2, PTK2B, PTK6, PTK7, PTPRJ, PTPRR, PXK, RAC1, RAF1, RASGRF2, RBKS, RET, RFK, RIOK1, RIOK2, RIOK3, RIPK1, RIPK2, RIPK3, RIPK4, RNASEL, ROCK1, ROCK2, ROR1, ROR2, ROS1, RPS6KA1, RPS6KA2, RPS6KA3, RPS6KA4, RPS6KA5, RPS6KA6, RPS6KB1, RPS6KB2, RPS6KC1, RPS6KL1, RYK, SBK1, SCYL1, SCYL3, SGK1, SGK2, SGK3, SHC1, SHPK, SIK2, SKAP1, SKAP2, SLK, SMG1, SNRK, SPA17, SPEG, SPHK1, SPHK2, SRC, SRMS, SRP72, SRPK1, SRPK2, SRPK3, STK16, STK17A, STK17B, STK24, STK25, STK3, STK31, STK32A, STK32B, STK32C, STK33, STK35, STK36, STK38, STK38L, STK39, STK4, STRADA, STRADB, STYK1, SYK, TAF1, TAF1L, TAOK3, TBK1, TEC, TEK, TESK1, TESK2, TGFA, TGFBR1, TGFBR2, THNSL1, TIE1, TJP2, TK1, TK2, TLK1, TLK2, TNIK, TNK1, TNK2, TNNI3K, TP53RK, TPK1, TRAPPC14, TRIB1, TRIB2, TRIB3, TRIO, TRPM6, TRPM7, TSSK2, TSSK3, TSSK6, TTBK1, TTBK2, TTK, TTN, TWF1, TWF2, TXK, TYK2, TYRO3, UCK1, UCKL1, UHMK1, ULK1, ULK2, ULK4, VCPIP1, VRK1, VRK2, VRK3, WEE1, WHR1, WIF1, WNK1, WNK2, WNK3, WNK4, XYLB, YES1, ZAP70
Column: oncotarget-03-1169-s002.xls-Blad1-Unnamed_1
Caption: **Supplementary Table S1**

Paper: PMC3717953
